Gene lists read by software from the paper's tables and supplementary files (Rummagene). Names were converted to human gene symbols, whatever the organism studied; row order is not kept.

Genes (2040): EHD1 SLC9A3 SLC25A17 BTBD3 CFAP418 MAF SOX1 RHOB FNDC1 HOXA7 ZFYVE28 BCL2 GADD45A SHB CD1D ASCC2 COQ7 SAMD11 RNASEH2B VANGL2 FCHSD2 COL4A1 MCTP2 KCNS2 INSC AKAP7 B4GALT5 SLC12A2 FOXL1 MEOX1 PKD1L1 SYNJ1 NTSR1 WDR75 DUSP2 TXN2 NSG2 LILRB5 ARRDC3 SLC7A5 OR1F1 GABPB1 IER5L DNAJC3 TFAP4 HAO2 AJAP1 SH3PXD2B IRF2BP2 CELF2 TTLL10 ATP11B LRRFIP1 PPP1R2 OAT CCDC107 THNSL1 SOCS5 JAK2 GNA12 FAM187B SLC44A1 CLN8 TFRC AKAP1 WSB1 NDFIP2 HAS2 ARHGEF1 PGGHG CYB5A WFDC1 DNAJB1 SH3RF1 SLC1A4 BSN ERCC6L2 IKZF2 PELI1 BABAM2 DAPK1 ZNF706 COL6A2 IRS1 TBC1D16 SLC2A11 SLC25A28 PSMG1 BTG2 AGBL1 RAB3A FAM234B ATG2A LCMT1 CHAMP1 ZFHX3 CHD9 FAM120B TMEM144 GNPDA1 IFI6 ADTRP TGIF2 SYNE3 MAGI2 NAA11 TRAM2 RAD21 SFRP1 PTP4A2 FAM131B MANEA SPON2 SEL1L3 C10orf90 PDCD6IP ZNF703 FBXO11 MYLK3 KLHDC4 CXCL8 HERPUD2 CHKA OSBP TM4SF4 XCR1 AZIN1 NEUROD1 DDR1 MYBPC1 RIBC2 APCDD1L SLC6A6 VWF NXNL2 TNKS2 DLX2 BCL2L11 SLC2A1 CABLES1 HS6ST1 MYOD1 AGFG1 DNAJB12 DDIT4 LHFPL3 RDM1 CDC42BPA FMNL1 DUSP7 EPHA7 RAB31 SESN3 ENTPD7 CTNNB1 CXCR4 PRSS22 BICC1 VGLL3 RAB3IP IFNLR1 COPB2 MN1 C12orf76 NAMPT RDH10 CD2 GAS1 ZEB2 CEBPB SOCS3 SHLD1 MYC OTX2 CNPY3 DLL4 ZBED5 EDIL3 ZFP62 ACTR3 TUBB2A SAP30 TNP1 CTDSP2 TNS4 ATOH8 ST3GAL1 XRCC5 TSPAN18 MARCKS SPRY1 VSTM2B CDK13 CDA GLTP KRR1 RYBP RIPOR2 ARHGAP12 CLEC18A TGFBI PEX26 CRYM MRM1 TMTC3 LAPTM4A ANTXRL APCDD1 PWWP2B REL IDO2 IKZF1 PLIN2 RCBTB2 SLC15A4 ZIM2 GOLGA4 BST2 POFUT2 OGFRL1 ELN SUGCT MLPH TXLNB GADD45G CHD1 TNFRSF1B BIN1 PARP8 GABRP ZIC3 ZNF273 AGR3 SNAI1 IL15RA POMGNT2 C10orf71 KRT9 LCP2 VEGFA FAM86B1 NOTUM DHX15 BCAT1 EMSY CXCL12 SPRED1 UBTF UBAC2 TMEM98 CLMN CHMP6 EXOC5 COX10 TRH FOXL2 NKX2-3 MFAP5 MAT2B ZNF281 RFC3 CAPN15 TRAF3 LPGAT1 BLK NPAS2 SERPINB1 FRG2C CXXC5 SAXO6 MVK OSER1 MRTFB IMMP2L PRKAG3 HHIP PRKAR1B CCL1 RIPK1 MBTPS1 WEE1 RAB11FIP5 LRRFIP2 KATNAL1 XPNPEP2 SEC61B NEDD1 COL5A1 ZNF423 LDHA NDRG4 THRB IGLL1 FST PMAIP1 SDC3 CPNE2 ZNF692 CCN1 P2RX7 C5orf15 RGS8 TENT4A SMAD6 NECAP1 DARS1 POSTN KRABD4 CAMK2G CPLX1 CDYL2 SPRY4 SPI1 CPEB4 TCF12 FAM167A BHLHE22 WASL PPP1R13B TMEM18 LMNB2 LYZL2 MISP TBX19 ATP2B1 SLC22A16 CDRT4 RAP1GAP PLGLB2 FBXW7 TWIST2 COL6A3 ICMT PHLDA1 USP24 CREM AKAP13 SLC29A1 SIK1 GRK3 SACK1H SIT1 BMPR1A HES4 MAP7 TNFRSF14 PDGFD HHEX CHD7 ATP10A TESPA1 ADCY6 MAX DCP1B PLEKHM3 MPPE1 RALB DRAM1 IFFO2 NBEA UBXN10 FOXF1 CCNG1 TIGIT VIM EFNA5 FAM171A1 ARL15 SERPINH1 SLC39A11 PPP4R1 KPNA2 CYP1B1 PCNX1 BID SH3TC2 RUBCNL SOX21 MTSS1 WNT10A MAP3K7CL BTG1 MNX1 CD83 MRAP2 TMEM252 FER1L6 INSIG1 RESF1 COL18A1 TMEM178A NEURL1B RAD23B PSD3 NFKB1 MYO1G CHST1 GALNT12 ACTL7B NRROS POU2AF3 MYO1B UBASH3A CDK19 KRT78 CSMD1 MPDZ FAM135A NFKBIA CCDC85A TCF21 NTRK2 DTNB PTPDC1 GPR15LG TMEM212 LASP1 CPEB2 BHLHE40 HMGXB4 CCN6 PXDN ZC3H12C GNAI2 CNN3 GPR156 CYSTM1 HOXA1 DNMT3A DPYD BCL2A1 SIX1 FLVCR1 HEATR6 PTBP1 TNK2 CYP11A1 WAC FBXL18 XBP1 TNC ONECUT3 AHI1 ZNF648 RRM2B ITGA11 LINGO1 TRABD2B OSBPL2 IL1RAPL1 MIDEAS ATP5PO ANTXR2 CTSD DMRTA1 SGCA HMCN1 CSF2RB PHACTR1 AP1M1 RPL26L1 METRNL IL1R2 IKZF3 GOLPH3 TMEM121 TLN2 ARHGEF38 HGF HSPB8 MOXD1 SMIM12 SLC1A7 AGMAT ARHGAP26 NUAK1 AHCYL1 PGF EGFL7 OTOS TBL1XR1 S1PR1 ANKRD9 TFAP2A RRAGC FAIM2 RASL11B SRSF4 SCOC OLA1 DMXL1 UACA KCNJ3 TJP1 SWAP70 CAND1 FOS RHBG SLC9A9 LRATD2 TMPRSS2 LRRC74A ATF7IP CDH5 PSMG2 NBR1 BARX1 TG CTSL MPZL2 LRRC32 LGALSL CRYBA4 CCT8L2 PREX1 EIF3J SPPL3 SRBD1 NTMT1 KANK1 NEK6 IL37 ARHGAP25 RNF19A TPCN2 VWA5B1 CFAP58 BMPR2 COP1 TPST2 GIMAP8 GJA1 RASAL2 CELSR1 ZSWIM4 TBX15 OPTC DUSP4 MICAL2 GFI1B PADI1 PTGS2 EOMES NQO2 IKBKB SLMAP ZFAT HNRNPLL ZNF91 DDHD1 MLLT1 PTK2 BCL7A SH3BP4 LRFN5 MACC1 CTXN3 CD180 CRABP2 SETD5 ACTBL2 TET3 KMT2E SCN4A POU3F1 KLF2 AMOTL2 OTUD6B MYADM CD7 PRKAB2 AP1AR SPOCK2 MTFP1 TICAM1 CD164 SPOCD1 IDH2 SARAF GNAS MPP7 FAM194C UGT2A3 NCAM1 EPHA2 MET IFNG DHX8 PCBP1 SPRY2 SPRED2 SLC6A9 TBX2 UGT2B15 UNC93B1 PIK3R5 CYGB PRKAG2 PARP4 ARHGAP23 THADA SEMA5A TGFBR2 MTMR6 SRC GRAMD4 ZNF608 RXRA PRDM16 WSCD1 MRPL39 LRP1B RNF126 SLC22A5 TENT5C FOXA2 TNIP2 OPA1 GSE1 TYW1 MRTFA LSP1 ADAMTS16 HINT3 PPP1R14C SLC12A9 MEOX2 ISX ELF4 DLX6 CAPN13 GMEB2 ALOX5AP MAPK6 CD44 PRXL2B GPC5 NCOR2 SOX8 PHLDA3 PDGFRB CAND2 DSP GAS6 PLAU GSAP ATXN2L GRHPR CTC1 TNFAIP3 SAMTOR RBM47 RCAN3 S1PR3 GCSAM CD9 KIF13A HOXA11 NRIP1 KRT8 RNF139 VRK1 LIMS3 SRP72 DHCR24 PRPS1 WNT7B TRIM38 EGFLAM SOWAHA PPP1R14B MYOM2 RAB4A PRSS1 SLAMF9 RPL14 PAN3 DNAJB6 ZCCHC14 SLC4A3 KCTD5 TFAP2C CABCOCO1 PSMD1 BPGM SPP2 ARHGEF37 PRDM1 SLC47A1 WDR38 TOB2 PCDH10 RIPOR1 BANP EEF1A2 TEAD1 SEPTIN9 TCL1B PTPRC IGHMBP2 NID1 BRWD1 CD69 KLF7 MED13L SPATA31E1 ZFP64 MIPOL1 ADGRA3 IFT22 ZNF438 CELA3A RHOH CTAGE1 SPOCK3 CDKN1B BACH2 HNRNPF BLID ANAPC1 NCR2 SKIL TAFA3 UGCG PLB1 KCNIP1 MED14 ZNHIT6 PDCD1LG2 PRXL2A MYCBP2 ETV6 ISY1 GRM4 VDAC1 POU2F1 TINAGL1 GOSR2 PRSS38 SLC46A3 BTN1A1 ARL4D RND3 PAX5 MLN OR52W1 KLF15 CROCC PCMTD1 TAGAP PMVK GATAD2A LONRF1 FTL USP3 NR6A1 GRHL2 ADAMTS5 RGS16 GCLC ELFN2 PRAG1 NCOA2 SORBS2 NEK2 SF3B3 MEMO1 IFITM3 THBS1 CRELD2 ITGAE TNFRSF10B KLRK1 ADGB SEZ6 TRAF5 ARPC5 SLC60A1 SPRING1 SUDS3 PRPF19 EPB41L1 TRIM69 ERGIC1 LARP7 CLDN9 USP25 RGCC ATG5 TARS1 POU3F2 N4BP1 GRB10 MBL2 MICOS10-NBL1 VANGL1 SLC25A5 CDIN1 MAPK1IP1L SELENON CIPC CNOT12 ELL2 UBE3C PRKD3 SLC38A1 C8orf34 CDC42 SYNC NBPF1 ENTPD4 TTC12 MOCOS MEF2A CIDEC RNF135 COPZ2 SBNO1 PPTC7 RCAN2 ENC1 ATP1B1 EMX2 SRRM2 KCNA4 HLA-E IFTAP TMEM171 CEP350 MYL10 EMC10 MPEG1 ARHGAP11B ME3 ZEB1 PADI2 DDX18 MUC6 NSD3 DKK1 ORMDL3 DUSP5 PTPN1 RNF144B SMG7 TOP3B TMEM86B PLD1 CBARP UST PRDX5 MT2A CHN1 ZNF572 HHIPL2 PSD2 MICA PLPP7 ARID2 CHP1 MGAT5B FAM120AOS CHSY1 RB1 MBD5 CHIC1 DAZL CLEC3B TFCP2L1 BDP1 MYO3B ARMC12 MPST FBXO8 ZMAT4 TRMT44 ALG8 CDH20 EFHD2 SPTLC1 ISL1 ZBTB21 ROCK2 PIK3R1 PTGR2 FZD7 RAB11FIP2 GSK3B HOXC10 ANXA3 DACT3 PPIL6 GATA5 CCNL1 CTNND2 PDE4B NLGN3 TSKU CDC42EP3 TAF1B RAP2B IMPA2 CDC25B HAPSTR1 MAP1LC3B2 PPM1K ID3 NHEJ1 SNX30 PRTFDC1 KLF5 PIWIL3 CCDC34 HORMAD2 CITED2 RTN3 TAPT1 PTPRH RPUSD4 IFNGR1 FOXA1 LUC7L3 COPS8 PRKCH CYTH3 SPSB1 MUC4 KLF11 OTUD7A EBLN1 ROS1 SGK1 TNFRSF13B SUPT3H CLEC2A KDM8 NTM FZD1 ITPR1 ZNF584 HDGFL1 NOX3 NECAB3 RHCG CCR3 STOM SPIN4 HOXC4 PTCD2 A2ML1 IGFBP3 PRDX6 FBN1 BBOX1 ITPRID2 ITGA3 LPIN1 PAWR TWF2 ARHGAP29 CSF1 CSF2 FAM9C ATP5IF1 CDC6 P4HA1 NR2F1 CBX4 DEFA6 LRIG3 NUTM2E NPIPB5 IPO13 TCEA3 CUBN POU3F3 MREG FAM20C NCEH1 IL10RB CDH2 TMEM250 INPP5A ZC3H12A SLC44A3 CEP43 ABCD3 MRPS23 PHF19 MYL12B SLC24A4 GPR68 HSD17B3 VCAM1 PURA PDGFA MED29 DLK1 SIRPA PID1 CAMSAP1 RPTOR CD58 FLRT2 TOMM20 BCL11A SEMA4B KCNA3 TMEM170B FOXG1 TRIB1 RSL1D1 UBXN2B TGFB2 FLNB ATP2A3 TMEM165 AMER2 DUSP10 TTC32 TET2 MEF2D PHYHIPL INF2 TIMP2 CDKN1A NCOA3 RAC2 ZNRD2 KHDRBS3 IMPG1 CAV1 PLAC1 UNCX METRN USP22 GSDMC NEUROD4 PTGER4 CD200 RIPK4 NXT1 MYL12A KIF20B MARCHF7 GRAP MFHAS1 DPH5 DR1 ARHGDIA AKNA SPAG9 PEDS1 TMEM220 CADM1 KIRREL3 NPIPA8 LYPLAL1 SPTBN1 QSOX2 AKR1D1 KCNMB2 SLC6A19 PXDC1 AGO2 TNRC18 APIP NKX1-2 TTLL7 MARK3 TMEM65 ARID1B TCL1A PRSS23 IRF8 FAM50B HEMK2 PPP1R1B ZNF366 ARHGAP22 RPL29 RAB2A GIMAP2 SRP14 RRP1 STAB2 IER5 MRPL14 BOD1L1 CHST9 C17orf67 PIRT UBQLN2 NUDT7 CTTNBP2NL E2F6 TSPAN5 PROP1 TEX19 SLC38A4 MAP3K2 NOTCH2NLA AIPL1 ZSWIM6 SORCS1 ZMIZ1 ISG15 ZNF32 TOPAZ1 SOX9 HRCT1 TSN ADAMTS8 UBE2V1 ID2 ASB7 POLR2F TNFAIP2 PRP4K CTIF PIK3CB CCL20 MEIS1 GPR132 MRPL23 PAG1 IER3 CIDEA GRPEL1 NCBP2 CLEC2D NUAK2 SERPINE1 SERPINB9 MED27 ANKRD50 COL5A2 SATB1 DYNC1H1 SLITRK3 DMRTB1 TOX3 CD46 KCNJ15 SYK RASA3 CFAP20DC POU5F1B BAIAP2 VIPR2 LRATD1 PRKCQ NEBL BCAS1 ERAL1 FCHO2 TM9SF2 SP100 CAPRIN1 GOLGA7B MUC8 CCN2 KPNB1 PCBP3 MTX2 DCBLD2 SYT15 FRG1 BCL6 KIFBP SF1 DYRK1A CRACDL TSPAN9 TBC1D8 DKK3 SULF2 ADM SH3BP2 TRIM62 GPR65 LSM3 CALML3 SEC11C SERP2 HOOK2 GJC1 UTP18 LMCD1 ARAP2 CBR3 TLE3 LDLRAD4 DAGLA TGIF1 HIVEP2 PPP2R1B SCIMP STK24 EVPLL PTPRU PROX1 OSR2 H4C14 FHAD1 PKNOX2 ENOX1 FOXP1 RGS3 PKDCC BNIP2 MYCN IFNGR2 HOXB9 NFAM1 ANKRD46 SLC38A9 JAKMIP1 MAT2A RGS1 LEKR1 PDK4 DUSP22 ZBTB49 SIAH2 DENND5B ITM2C LARP6 RTRAF DTHD1 VPS8 EPCAM LGALS14 CLDN11 BET1 COMTD1 CDH13 SNRPN REEP3 DNAH5 TEAD4 CAB39 SCO1 DNAJC27 HRAS IL17B USP54 IL4R FZD4 AFTPH IL10RA MAFB TP53I11 BOC SUCLG2 SIK3 EEA1 SNX9 EPS8L3 PRL QRSL1 ZFAND2A CD300E TRPM1 ANXA6 IFNAR2 UBQLN1 SMIM19 TOB1 MAP3K9 PRSS3 TMEM44 NUTM2F PRDM8 SMAD7 ADRA1B CDH10 BCR NEMP2 RAI14 SLC43A3 DLEU7 BCL11B PFN2 SVIL RIPK2 SLC6A11 KBTBD11 HAAO JUN DGKD GRXCR1 KLHL38 RAB30 TSPOAP1 KRT6A COL1A2 PLEKHM2 SH2D4A PHETA1 TGM2 SKAP1 SCUBE3 C9orf72 ARID5B PLEKHG6 PDP1 FOXF2 FN1 PLAAT5 GNB1 CHRNA9 LRRK1 LONRF2 NKX2-6 RNF217 BMP7 NABP1 IRX5 NFKBIZ NPIPB11 NECTIN3 CTDP1 RBM38 BMF KYNU GATA3 YWHAQ PMEPA1 ADGRB3 POLG HS1BP3 VAX2 LOXL1 CD47 CDC20 ZNF217 ZBTB18 B3GNT7 NYAP1 ALPG LRRC8C CACNA2D3 ADRA2C YWHAZ ANK2 GTF2IRD1 SEMA6A KDM4C IL1R1 ASAP1 MAGEF1 KDM7A FOXC1 CEBPA FGFRL1 KLF6 EIF2AK3 STC2 TNFRSF13C FZD10 CAPRIN2 PCED1B SLITRK5 EED RGMB LY9 MYOZ1 CCDC42 GGT5 NOTCH1 SP2 GPR26 NCAPD2 UVRAG NGF CAV2 ATXN3L ZBTB14 KDR FAR2 ABT1 CYTH4 CBLB YPEL2 CEACAM16 ODC1 BCL2L10 UBXN6 CYB5R4 PSMD7 FRMD8 SMIM14 ACTL8 ANKRD31 VWA1 RARB PROK2 HLA-DOA DIPK2B ASPH HMGB1 BBS12 RPLP1 NENF MAL BCOR NT5M TANK ATL2 SHISA3 TTC27 DOCK7 TRIM29 LACTB CAPN10 NECTIN1 KTN1 TMEM235 GGTLC1 IGF1R NINJ2 RASSF8 CCDC167 BDH1 RSPH14 ITGA5 MTURN ST3GAL5 SPOPL SLX9 AKR1E2 TSC22D1 SRL MKLN1 SNX5 TRIM55 ILRUN RUBCN CDC42EP1 PDE7A DYSF HAS1 TPO RBBP8NL MAFG SRGN SEPTIN7 CTCF DOCK9 B3GAT1 DNAJB5 CRISPLD2 TMCO5A PCCA AP3M2 NR3C1 NKD2 FOXD3 TMEM167B TOMM7 IRF2 CCDC88C TBX20 SFMBT2 HES1 TIFA KRT7 ICOSLG VCX3A FFAR2 RAI1 RASSF7 MEF2C MRPL21 NTRK3 SLC20A1 MICAL3 F3 ACAD9 TMCC1 MYH3 PLEKHG7 SPAG16 ANXA2R ABCA1 RALY TRIM61 DNER PTGIS BMP2K CORO1C AHR PTTG1 LRRC63 TMX1 PPP1R21 SOX2 PIK3CG SV2B TNKS HNRNPA3 ATP8A1 NOX5 IRF5 MBNL2 TBX5 ALDH1A3 CD5 SPATA3 ATF3 ARID1A CYB561 FUT8 NDRG1 PRDM10 SLC9A8 TBC1D30 CD6 EDN2 LPIN2 TIPARP ETS1 RRM2 COL6A1 ETAA1 TMEM132C XTBD1 SIX3 ARIH1 EGFL6 SIX2 HS3ST3B1 LMO4 CLVS1 CYRIA GPD2 POU2F2 NBPF10 GATB APOBEC3A PLA2G4A PDIK1L HSPA5 IBTK TOX TSPAN11 FOXD1 ADAMTS14 NAGK DHRS3 THBS2 RBM26 FAM193B LY86 CLECL1 CXCL13 ZNF311 KLHL25 VASH1 ACBD5 FNBP1 PTPRJ SMTNL2 HNRNPA0 ADGRL2 ITGAX KLHDC7B TAF12 MAP3K8 PDE2A GAB2 ACTN1 USP6NL CSGALNACT2 ARL4C IGFL2 FGGY VPS18 CTBP1 PARVA CRYGS SACS ARL4A CCND1 CCDC57 SYPL1 ACTR1B POTEH XRN2 ZDHHC14 NOCT CACNG4 MYEOV SERPINB2 METTL2B NUP58 KITLG AKR1B1 RASSF5 WIF1 RNF11 MYOCD MAN1A1 TRHDE PPP2R5A IRX4 TRHR BLOC1S4 LRIG2 TNIK TMEM278 TOLLIP RREB1 METTL15 CRIM1 LYN STK4 NFIL3 ZNF846 TMEM92 EAPP TTYH1 KCNA2 TTC7B RASSF3 SMCR8 LAIR1 FBXO25 EPHX3 NTN4 SPTSSB GPR20 ETS2 SERPINB6 UBE2I TRIM27 PAQR5 SOX11 IGFL1 ZBTB38 MARCHF10 ZHX2 HSFY2 LEF1 TEX2 ADGRD1 LTBP2 GLI4 PSMD6 CALD1 LIPI GPR176 LMO1 SPEN RAB40AL UQCR10 PREP MAP4K3 HABP2 RC3H1 PMP22 SLC47A2 RPS9 KDM5B BCAT2 ZFP36L1 SDF2L1 MITF KLHDC10 PCK1 KIAA0232 ANKRD11 SNX2 VWA8 SH3GLB1 MLLT6 TMEM268 ARHGEF10 FCN1 WDR81 FBXO7 AOAH CABP7 SNX13 PPP1CB CCDC71L MYH9 SSH1 CCDC9B CARHSP1 CD40LG PRR5 HAND2 CYP24A1 CDON MMD ABHD17A BMP4 OR2S2 NUP133 WDR70 CSF3 ANKRD1 MEDAG SCD DDAH1 CCDC80 CNIH3 KLF14 PRKCZ PCSK1 PDE4D DENND3 MGAT1 HOXA13 PCDH1 GLI2 ITGB2 KIF21B OSBPL6 NUP93 MICALL2 SSTR1 LBH ANGPTL4 EDN1 C12orf71 KCTD1 ARRDC4 LPP EFEMP1 LIF MPDU1 TRMT61A SP3 RPS24 TRIM39 TMPRSS13 CDC7 RGS9 HLA-A INSIG2 HLA-DQA1 ANXA11 ABCA8 NBPF15 TCEA2 RETREG1 SEC62 RNF112 BBS10 UBE2E2 RUNX3 CDCP1 NDUFV2 FHDC1 BRD1 IL6ST CTSB IRF2BPL TGFBR1 ANO1 BATF3 KPNA7 HBEGF DUSP1 PER2 SLC16A1 LPCAT1 LYPD5 POLDIP3 HNF4G EIF5 DTWD2 SYT13 BRF1 UNC5CL MGA DUSP6 TRAF7 CCDC54 ANKRD30B SPTBN5 VSIG4 ALDH1B1 TTYH2 KCNJ11 PPIF TSC22D3 TSNARE1 DAB2 NID2 KIAA0040 ZCCHC7 H6PD EDNRB SLC46A2 GDF7 ZYX TAF8 PI4KB STARD13 ILF3 ADA LAPTM5 CCL3L3 MAP4K2 DHRS9 CHRAC1 RFX3 NEDD4 TMEM161B CLASP1 LARP4B UQCRFS1 FAR1 NIPBL TTC14 PTGES2 AGO1 CWC27 PHB2 JADE2 SLC45A1 PGRMC2 FBXO32 NDFIP1 EML4 CITED4 KCNJ4 BOD1 SNX19 NOAZFP DYRK2 ALYREF TSSK3 BRD4 FAM76B LRRC8D DOCK10 ITPKB DPP4 HOXB1 MED9 PACRG INTS1 RPL34 FOXD4 SMAD3 TBC1D1 ATP23 ZNF219 PSMA6 MYOM1 F2RL1 TRIB2 DLL1 TARBP1 JADE1 ATXN1 COL1A1 HEATR4 TSPAN2 RPL37A DPH6 JAM3 SLFN5 C16orf95 CAMK1G ADAM17 C17orf100 YES1 RBPJ CCDC85C IL12B DSG2 MMP17 COPG1 SLC39A10 FOXD2 CSNK1D FOSL2 NINJ1 MPHOSPH6 PDCD1 PSMD5 SFRP5 MEGF6 LRRC28 DGKE GATA6 PEDS1-UBE2V1 LGALS3 FAM9A SERPINB8 CIMIP1 GOLGA6L6 AUH NRP1 URM1 FUT4 PXK EEF1A1 VAPA FANCL FOXP4 CEACAM21 SLFN12L TBC1D5 ERRFI1 KCNC4 ZNF827 RSPH1 PCDH18 ATP1A1 ARHGAP11A EPHA5 GGTLC2 ZNF503 EFR3A EBF1 TRIM7 PARD6B ZNF429 PDZK1IP1 ZNF816 CPN2 GK MSRB3 SETBP1 CD93 SLC38A2 HEG1 MTUS1 MCFD2 EDRF1 ARMC5 OLIG3 C1orf198 CARD19 ARHGEF4 H2AC18 WDR1 ANK3 OLIG1 SCARB1 ERG AOX1 FRMD6 SERINC2 HRH4 ADA2 TTC9 NCAM2 SEMA3C ASB13 OTULIN CLEC16A ADAMTS18 SLC3A2 TVP23A TMCC2 KAZALD1 TMEM72 VSIG8 SMUG1 P2RY2 CBFA2T3 SMURF2 RSAD2 CYTH1 CYP2A6 PPP4R3B AK4 MPRIP VOPP1 CYLD MAP2K6 UBA6 BDNF EIF4G2 AXIN2 LENG8 GRHL1 UTP25 RALGAPA2 ZBTB44 JARID2 LIMS1 PSAP SNX18 TMEM14B OAF ZCCHC13 WT1 DHX35 ARID5A IL17RA ZMYND8 C2orf42 AEBP2 AIFM3 THOC3 WDR5 OR10H1 IVNS1ABP TNS3 FJX1 QKI FHIP2A MGMT SCYL1 ACSL1 OSM ECHDC3 CREB3L1 ACSF3 ABCA4 ECI2 TRIM8 CXCL2 SLC25A1 SLC25A25 TRIO CLINT1 TPM4 HS3ST3A1 CXXC1 PTPN2 TBC1D22A KLF12 MYD88 NFE2L1 NPRL3 KCNA5 COQ2 TCF4 ACSM2B HSPG2
Column: 42003_2026_10306_MOESM4_ESM.xlsx-Supplementary_Data_1-Unnamed_15

Genes (2016): SLC47A1 XCR1 SLC6A9 AKR1D1 ZNF366 TPO NFKB1 GPR15LG ALG8 CACNG4 SLMAP RBM26 EPHA2 KIFBP XRN2 CYP2A6 CHD7 NOTCH1 CDH10 DSP APCDD1L CHKA ERAL1 ADGRA3 ZNF217 EML4 OR52W1 COL5A2 EMSY TCF21 IRF5 MAGEF1 BCL2 SNX30 DCBLD2 PXK HHIPL2 PHB2 LGALSL IL1R1 CABP7 VSTM2B TAPT1 CTXN3 MOXD1 RAB31 CAMSAP1 UNC93B1 ACSF3 HS1BP3 DUSP4 SLC16A1 MGA DHX8 BCAT1 GOSR2 CIDEC SLC24A4 LIPI DHX15 SPRY2 POLR2F RHOB MTFP1 RASL11B MAP3K8 SFRP1 TRH OLA1 JADE2 CD7 PXDN MTUS1 C10orf90 ANXA11 GATA3 IL15RA CUBN MOCOS MAPK1IP1L CYTH3 SCARB1 BCL6 TFAP4 NFKBIA LRRC8C TNFAIP3 ALDH1B1 TOB2 PREP TSKU MITF ARHGDIA ZBTB38 UNCX FOXD2 LRRC63 F2RL1 PAN3 POU3F3 SEMA6A HRH4 CD5 MAX STC2 CCDC71L COQ7 GADD45A PRKD3 P4HA1 RPS9 PCBP1 NKX2-6 CD200 FOXG1 PRXL2B COL6A1 SLC22A16 ATG2A RUBCN ARID1B FOXL1 CAPN10 TOP3B UBXN10 DDHD1 ARHGEF38 ATP2B1 MBL2 KCTD1 LYN NAGK BTG1 ASB7 BMP2K CNOT12 ARMC12 BLK DR1 AOX1 EOMES MCTP2 TFRC YPEL2 NR2F1 PIRT KCNS2 AOAH TPST2 GOLPH3 ACTBL2 HOXB9 ADGB CALML3 MT2A BBS12 SLC4A3 RESF1 DTNB MYOD1 SEMA3C PRKAG2 JAKMIP1 CTSB PADI2 NINJ1 SLC38A9 UBE2V1 RGS8 KCNA2 PSMG2 PROP1 IRS1 FHDC1 CD1D SLC43A3 ITGA3 C17orf67 TBC1D1 CCDC9B TBC1D30 SIX1 MAF FAM20C PDCD6IP SAMD11 CTSD RSPH1 TBC1D8 CCDC107 TNKS TNFRSF13C CAPN15 RUBCNL SRP14 MGAT1 MREG JARID2 ATP1A1 GRAP SOCS3 MYOM1 PDK4 IFNAR2 PHETA1 DYRK2 ANXA2R TET3 RSL1D1 NIPBL ST3GAL5 ASAP1 POSTN PTGS2 ACBD5 VWA5B1 SELENON ZNF32 SH3PXD2B BDP1 ALYREF CBFA2T3 ZFP64 NEDD1 KLF2 NUP58 NCOA3 SLC1A7 TIPARP NSG2 OSR2 KHDRBS3 SAXO6 EPCAM METRN IRX4 LPCAT1 LEF1 ZNF608 TNKS2 KIAA0040 CTSL ARHGAP29 ZCCHC7 RCAN2 TENT4A ILRUN MAP4K2 MBTPS1 UBXN6 GPR176 LARP4B EMC10 REEP3 LEKR1 ACSL1 MAL VSIG4 CIMIP1 PTGER4 CD6 PELI1 PRL KDM4C FOXL2 USP54 RHCG NOX3 RBBP8NL KBTBD11 COX10 HOXB1 ITGA5 MYL12A C10orf71 LONRF2 NFAM1 SARAF RNF11 VAPA RAB30 POTEH HDGFL1 MYO1G RIPK4 TRAF5 PTPRC LRFN5 CLEC18A FAM76B KLHL25 SPRY4 RUNX3 HSPG2 TRIB1 FBXO8 KRT7 DUSP1 NTSR1 BARX1 TGFBR2 SMAD6 FER1L6 MYC HES1 RRM2 PRDM16 BABAM2 SYT13 ACAD9 TRAF7 NSD3 SEZ6 HORMAD2 PPP2R5A KCTD5 OGFRL1 MEOX1 SRC POU5F1B IFT22 TNFRSF1B IRF8 NUTM2E RAB4A VWA1 PRKCH VWF FJX1 EIF5 PARP4 ARAP2 PHLDA1 ARL4C INPP5A KRABD4 CRYM SLX9 SNX19 PDE4B CTNND2 TNS4 TFAP2A SLC25A17 GNAI2 TAFA3 SLC7A5 SPRED2 ARID2 SETD5 MUC4 JAK2 NR3C1 SLC6A11 SVIL TBL1XR1 ZNF219 HOXA13 SEC11C ANTXR2 FGFRL1 GPR68 ACTR1B KLRK1 TRIM61 ID2 FAR1 LRP1B FOXD3 CCL1 ADGRL2 RRAGC NEDD4 MICAL2 CBARP NEUROD1 CDCP1 GSE1 GRAMD4 CFAP418 CD93 HAO2 DLL4 CSF1 KTN1 SRRM2 COL6A2 HAND2 NID2 SLC60A1 NPIPA8 FAM50B SLC2A11 APIP DNAJC3 RPLP1 FBXL18 JUN PDCD1 CDH20 CCDC85A TOLLIP IKBKB CDC6 PPP1R14B PSD2 BCAT2 GAS6 CITED4 PDE2A NUP133 ZYX NEK2 FAM171A1 PSMD1 SAP30 TOX3 IGFL2 HABP2 ZFAT PDGFRB ABCA1 EPHA7 C8orf34 MPP7 ZCCHC13 CXCL13 CCND1 SOX21 PDIK1L SPPL3 DMXL1 LAIR1 CAPN13 NEURL1B PAG1 TSPAN5 OSBP EPB41L1 C2orf42 SCYL1 GGT5 HEMK2 MYCBP2 PRDX6 NCAM2 BCAS1 PIK3CG TOMM20 TVP23A IGFL1 HNRNPA3 ZMIZ1 NCBP2 COPG1 ARID1A ENC1 OTULIN NDRG1 WDR1 UGT2A3 FAM240C DCP1B DUSP22 GADD45G ASCC2 GLI2 RPTOR UTP25 CADM1 RALY E2F6 SIAH2 SRBD1 PADI1 SERPINB2 ATP2A3 CYP1B1 FRG2C MED13L BID CHD9 ELN NLGN3 CLDN9 COL4A1 UBASH3A SNRPN CLASP1 TMEM212 HBEGF PMAIP1 NCR2 LY9 SPOCK2 LGALS3 SLFN5 ZIM2 RGMB SPIN4 LRRC8D AHCYL1 TJP1 NDRG4 THADA EBF1 RBPJ UBQLN2 PSMD5 CELF2 HLA-DOA EDRF1 RPS24 DDIT4 ZNF572 TNP1 FAM9A F3 FAM120AOS ARHGEF1 FBXO7 FUT8 TEX2 TSPAN18 POFUT2 CACNA2D3 ANXA3 SHISA3 SYPL1 CCDC80 FAM187B SLC9A9 BCL11A IDH2 CTC1 OTUD6B WFDC1 KITLG NPRL3 CFAP58 LPIN1 CLN8 SEC61B IRX5 ZFYVE28 SLC12A9 CCN1 MTX2 ETS2 ITGAE WSB1 RIPK1 NID1 TMEM171 CD58 FOXC1 QRSL1 ODC1 GRPEL1 SMG7 RPL34 IKZF3 TTC32 CLMN TARS1 NUP93 LPIN2 LCP2 SERPINE1 KRR1 TCEA3 SESN3 HGF KRT78 IGHMBP2 IL6ST ZMAT4 CXXC1 MAFB SCN4A LENG8 SP100 SPATA31E1 MLPH RGS1 HLA-E FZD1 SMIM14 CABLES1 B3GAT1 SLFN12L CCDC34 LRRC74A LDHA RNF139 LRIG3 TAF1B HMGB1 TTC9 AUH FOXA2 IFNGR1 SNX18 CAPRIN2 TMEM170B GRHL1 BMPR2 GJA1 NOCT ISX FCN1 IL10RA NABP1 EFHD2 LRRK1 FAM120B BMP7 GSK3B BRF1 CAV1 HSPB8 PTPRU ADGRB3 ATXN1 ADAMTS18 KPNB1 CDC7 CTDSP2 IRF2 DNAJB5 RASAL2 KDM5B PCDH1 BCR MPEG1 EDNRB LRRC28 OTOS SERPINB6 SACS PARVA GGTLC1 ZNF281 AMOTL2 ADCY6 GCLC MARCHF10 ONECUT3 NXNL2 DMRTA1 PCBP3 ERG YWHAZ AXIN2 RGS16 CHD1 UBA6 ANKRD46 TRIM62 CWC27 NBPF1 ADAMTS5 SNX5 SWAP70 FBXW7 SLITRK3 ARHGAP11A TM4SF4 SEPTIN7 BOC TMEM161B FBN1 ADAMTS16 SLC46A2 UBE3C DYRK1A ZCCHC14 FZD7 GTF2IRD1 ATP8A1 HEATR4 FGGY CCNL1 TRHDE MEOX2 CD300E DLX2 WASL PRKCZ PTCD2 AIPL1 BCOR CITED2 RAP1GAP CCR3 FNBP1 LIMS1 PEDS1 CXCR4 PHF19 NEMP2 IFITM3 SLC25A28 ARID5A PCMTD1 DEFA6 UBE2E2 CHSY1 LONRF1 NCEH1 DHRS3 STOM DHX35 NECAB3 AIFM3 SERPINB9 TCL1A SIRPA MRTFB LIMS3 TP53I11 WDR75 ANAPC1 OLIG3 PRR5 LYPLAL1 SNX9 LARP7 RCBTB2 DNAJB12 FBXO25 ATOH8 CRIM1 CTBP1 BICC1 CD164 RAB3IP GIMAP8 SGCA ADM OPA1 RHBG KCNA4 SNX2 INSIG2 CRYGS MYL10 LIF GALNT12 ADTRP NPAS2 ZC3H12A DNER PPTC7 TNFRSF13B SCOC CEACAM16 CDC42BPA PID1 FAM131B RPL14 IFTAP KLHL38 RFC3 HAPSTR1 IFI6 TLN2 MRPL21 FOXF2 MAP3K7CL MEF2D BCL2A1 ZIC3 GRHPR ZMYND8 ORMDL3 CD2 LAPTM5 ACTN1 HSFY2 NBR1 FRG1 ERRFI1 EXOC5 COL1A2 IER5L IL1RAPL1 WNT7B ATG5 PCNX1 RSPH14 TMEM18 RNF144B NXT1 SP3 RIBC2 THBS2 CCN6 PURA RNF112 CYB5R4 NGF KCNJ3 CCDC54 RASSF3 ZDHHC14 HEATR6 TGM2 YES1 RAB11FIP5 EGFL6 EED NYAP1 ST3GAL1 MAP7 RYBP POLDIP3 TANK NUAK1 RRP1 MANEA GPR26 MPRIP TCF12 SPOPL TGIF2 AP1M1 IGLL1 ZNF91 TBC1D16 ABCA8 SPTSSB CSF3 CAND1 ARL4A DRAM1 PCK1 CDYL2 COPB2 TENT5C TOX DMRTB1 GPR20 MYOZ1 DKK1 SOX8 HNF4G MBD5 IVNS1ABP CLEC3B MARCHF7 TSPOAP1 SPSB1 DOCK7 CNPY3 GSDMC SPTBN1 TMEM86B NOAZFP RAP2B STK4 SLC39A11 RASSF8 GPC5 CLDN11 SLC38A1 CTAGE1 BTG2 PLIN2 TBX19 SPTLC1 GK GPR156 BAIAP2 TMPRSS13 PRDM1 POU3F1 DLK1 MCFD2 MN1 AKAP7 MMD MFHAS1 SOX1 ATP5PO PARP8 DAB2 PIWIL3 CDKN1B SGK1 DAZL SLC9A3 MAP4K3 PER2 CCDC85C SOX9 SCO1 EDN1 LRATD2 SH3GLB1 MED14 MEF2A SEMA5A PLD1 MAT2A PAQR5 RIPOR1 A2ML1 TBX20 TTYH1 ITM2C PRDM10 CDC42 BACH2 FNDC1 SOWAHA MTMR6 ANKRD30B CBR3 SMIM19 TAF12 DGKD PCSK1 TWF2 ATP11B ZFP36L1 ROS1 POU2F2 TRAM2 PLAC1 BNIP2 LILRB5 RASSF7 DHCR24 CRELD2 MET RALGAPA2 BOD1 CSF2RB CSGALNACT2 IDO2 SUGCT RAB40AL SCD CD83 SF3B3 HS6ST1 EAPP RIPK2 CRABP2 CEBPA CDC42EP1 CDK13 OPTC SF1 ACSM2B SYNJ1 DNAJB6 TMEM72 ICMT SOX2 SLC25A5 IER5 DAPK1 VIM GATAD2A ME3 CYP24A1 RCAN3 BCL7A SEPTIN9 PTGIS CYLD KLHDC7B RAI14 DLX6 FHIP2A ZNF827 MPST TRAF3 TG CD9 IL17B DUSP6 IFFO2 KCNJ15 TPM4 KIAA0232 TOB1 ASB13 CHN1 IMPA2 PTPRJ TTC14 TMCO5A ZNF816 EPHX3 URM1 ITGA11 PMVK RNF19A TMEM268 KCNJ11 SIK3 BMF SNX13 SERINC2 RAD21 NAMPT SMAD7 MYH9 MISP CEBPB HES4 ARHGEF37 NFE2L1 BCL2L10 LACTB TMCC1 NFKBIZ IFNLR1 MTSS1 INSIG1 RETREG1 SLC20A1 EHD1 UQCR10 LPGAT1 MED29 KCNA3 SMUG1 ANK2 RASA3 MAT2B NUDT7 RXRA FAM194C PRSS23 ADGRD1 WDR5 RAB3A TMEM178A SOCS5 SUCLG2 TMPRSS2 SERPINB8 SEC62 MVK ANKRD1 MBNL2 PPM1K FOS TBC1D5 MRTFA PMEPA1 IL37 DYSF CCN2 ROCK2 ADGRE5 ZNF703 MAP2K6 CCDC57 CRYBA4 PIK3R1 DDR1 DLL1 APOBEC3A PLEKHG6 USP6NL HOXA1 CPNE2 FAM167A ZNF273 ATF7IP LGALS14 CAPRIN1 FZD4 ERCC6L2 MGAT5B PSAP SMCR8 PTGES2 ZNF706 HHIP TRIM27 PPP1R21 PTP4A2 CIDEA KYNU LMO4 DDX18 NFIL3 PAX5 CELSR1 PRDX5 GSAP SLC2A1 TNC COPS8 ANKRD9 AP3M2 PDE4D RFX3 LPP DARS1 TTLL7 CBX4 RPL37A SATB1 ARHGAP25 SHB SBNO1 ARL4D C12orf76 SLC38A4 TRIB2 BET1 MIPOL1 SLC15A4 IMMP2L KATNAL1 ITPR1 RALB RBM47 SLC3A2 DNAJC27 SEMA4B LYPD5 NEUROD4 ATP10A LMO1 ZFP62 IRF2BPL SRL ABHD17A TMEM235 BBOX1 NTRK2 VCX3A TBX5 USP3 SH2D4A COMTD1 FRMD6 IBTK SDC3 LMCD1 MPZL2 LBH ALOX5AP ARHGEF10 CABCOCO1 NCOA2 SACK1H SORBS2 PCED1B GRHL2 PTPN2 WIF1 MICAL3 ANKRD50 EMX2 TMEM252 MKLN1 PRP4K IGF1R ARMC5 EPS8L3 HEG1 ETS1 PRSS1 FLRT2 FAM193B FAM86B1 CBLB TMEM14B GCSAM HNRNPA0 ANXA6 RGCC DTHD1 MAPK6 KDR GATA6 TSPAN9 TEAD4 INSC STARD13 TCL1B PRPS1 LHFPL3 MAGI2 BANP FBXO32 PLEKHM3 EGFL7 CHIC1 EIF4G2 MMP17 COPZ2 KDM7A FN1 GATA5 ILF3 TSSK3 XBP1 CDON ADRA1B CDRT4 KCNMB2 EEA1 PPP1R13B AGMAT USP25 NPIPB11 PSMG1 SULF2 HNRNPLL CDIN1 SSTR1 TRHR ADAMTS8 FOSL2 MYOCD DPP4 XTBD1 XPNPEP2 HNRNPF SERP2 TXN2 RDH10 SLC47A2 DPYD TNK2 TCF4 ARRDC4 APCDD1 NECTIN1 KAZALD1 LRRFIP2 OSBPL2 PLAAT5 OTUD7A VPS18 SLC6A6 TBX15 MEMO1 DOCK9 TSN NECAP1 JAM3 TFCP2L1 SLC6A19 IKZF2 WT1 FAR2 NPIPB5 CARHSP1 METTL2B MRPL14 ANKRD31 KLF7 ZBTB18 CREM POU3F2 DENND3 TEAD1 BRWD1 SPOCD1 GGTLC2 CDKN1A SCIMP EVPLL ADAMTS14 SPEN GJC1 PHLDA3 S1PR1 MAP3K9 PLPP7 PSMD7 SFRP5 GMEB2 FTL LUC7L3 C1orf198 PPP1CB ZFAND2A FLVCR1 ABCA4 C9orf72 CFAP20DC GRK3 CDA SUPT3H CARD19 PTK2 PSMD6 GPD2 TSC22D3 PDCD1LG2 PROX1 VEGFA CORO1C IPO13 ARHGAP26 RTN3 ABCD3 CCNG1 ZFHX3 ZNF648 MICALL2 EFR3A HIVEP2 AZIN1 CEP350 PKDCC PTBP1 PCDH18 TMEM121 ANKRD11 EDN2 RAD23B AK4 TBC1D22A HSD17B3 DLEU7 MYD88 RAC2 ZBTB49 NHEJ1 CAV2 ATP5IF1 BHLHE40 ARPC5 CEACAM21 KRT9 QSOX2 DUSP5 IMPG1 PDGFD GNAS TSNARE1 AEBP2 FFAR2 TNS3 EFEMP1 SNAI1 ARHGAP22 PEDS1-UBE2V1 UST WEE1 GFI1B HAS2 PARD6B LYZL2 UTP18 AGR3 IL10RB TRPM1 ATXN3L KLHDC10 SLC25A1 FAIM2 TRMT44 BST2 P2RY2 ARIH1 TIMP2 PDZK1IP1 CAMK2G FOXF1 VGLL3 MAP3K2 TRIM69 TRIM55 TYW1 TICAM1 PHACTR1 CCDC88C CHMP6 DTWD2 MRAP2 AKNA SPRED1 CREB3L1 AKR1E2 PLA2G4A ZHX2 POU2AF3 HHEX MRPL23 ANGPTL4 RGS9 SP2 COQ2 SMAD3 USP24 USP22 SKAP1 GABPB1 KIF13A CXCL8 SLC22A5 IL1R2 GAS1 PREX1 SYNE3 DKK3 SLITRK5 RIPOR2 ZNF423 FOXD4 SLC29A1 MYH3 TMEM132C CPEB2 SCUBE3 EFNA5 ZBTB44 UBXN2B TRIM29 TMEM220 PPP4R1 AHR PPP1R2 LRIG2 OSER1 CHRNA9 TTLL10 MIDEAS SLC38A2 CCL20 SIX3 C5orf15 ZBTB21 IL4R BRD1 CHAMP1 NTM PRTFDC1 VCAM1 NCOR2 CRISPLD2 RSAD2 ZNRD2 CLVS1 TMCC2 VASH1 SLC45A1 PPIF WDR81 SLC9A8 OAF HLA-DQA1 IFNGR2 CD180 CD46 C16orf95 NDUFV2 KIRREL3 THBS1 TBX2 PLEKHM2 CTIF SMIM12 RARB ELL2 TMEM98 FZD10 GATB MEDAG CDC42EP3 SARS1 TRIM7 SIK1 DNAJB1 CLEC2A HOXA7 PIK3CB EIF2AK3 MPDU1 NAA11 MACC1 TRABD2B KCNC4 TMEM167B ZNF311 PKNOX2 BHLHE22 ENTPD7 STAB2 BTN1A1 AGFG1 CYB5A FLNB NINJ2 PKD1L1 ATP23 THOC3 PRSS38 RPL29 HOOK2 RNASEH2B HLA-A DUSP10 OLIG1 RND3 TPCN2 GRB10 UACA ZBTB14 ANO1 ZC3H12C VAX2 DYNC1H1 FHAD1 ETV6 NEK6 CYGB WNT10A LTBP2 THRB MYOM2 CEP43 UGT2B15 ARL15 TMEM250 HRAS FMNL1 UGCG SPOCK3 CLINT1 GAB2 BLID GLI4 BDNF SRP72 TLE3 SRGN CHST1 LDLRAD4 FCHO2 PPIL6 ISL1 TMTC3 SPATA3 BCL11B MTURN IGFBP3 KMT2E BDH1 ERGIC1 CROCC VWA8 MPHOSPH6 PGGHG DACT3 SORCS1 HERPUD2 MYCN SPI1 ZNF846 TESPA1 TNIP2 TAF8 N4BP1 LSP1 IFNG METRNL KLF6 DAGLA PSMA6 KPNA2 CD40LG FAM9C C12orf71 ARID5B TMEM92 PRSS22 MEIS1 ACTL7B CRACDL POMGNT2 KRT8 KLF11 TWIST2 AFTPH ATL2 UVRAG ATF3 AJAP1 PRKAG3 ZNF438 PGF BLOC1S4 TMEM65 MLN TRIM38 DPH5 ENOX1 TEX19 EDIL3 LSM3 EPHA5 SPRING1 CDH5 ETAA1 ZSWIM6 TMEM44 HAS1 VSIG8 TIGIT ITPRID2 CNN3 TRMT61A UBQLN1 SLC44A3 ITGB2 DIPK2B FST TGFBR1 PRXL2A ZNF692 PRDM8 DNMT3A RBM38 MARK3 POU2F1 RGS3 MYBPC1 SOX11 TUBB2A MLLT1 MED9 TTC12 SFMBT2 NDFIP2 SH3BP4 HMGXB4 DNAH5 SLC39A10 LOXL1 FRMD8 ENTPD4 BBS10 RAB2A SAMTOR SYNC VANGL1 PHYHIPL COP1 PPP1R1B KCNA5 ADA LRRC32 FCHSD2 ITPKB PI4KB NR6A1 PDE7A MEGF6 MSRB3 TGIF1 EEF1A1 PIK3R5 ALPG PTPN1 ACTL8 OSM GPR65 KLF15 CCT8L2 PLB1 ACTR3 MRPS23 TMEM165 P2RX7 TTC27 PDP1 ECI2 EIF3J CNIH3 NTRK3 PWWP2B VDAC1 MYLK3 SLC44A1 CXCL2 MAN1A1 CLEC16A TM9SF2 PRKCQ TGFBI BTBD3 TMEM278 KLF5 STK24 AKAP13 ABT1 NTMT1 CHRAC1 RNF225 HSPA5 THNSL1 TTC7B KANK1 MPPE1 CALD1 UBTF GRXCR1 DOCK10 BCL2L11 PPP2R1B MEF2C KRT6A MPDZ COL1A1 PXDC1 TNFAIP2 CHST9 RPUSD4 CTNNB1 DDAH1 DUSP7 PGRMC2 TET2 ITGAX BMPR1A NBEA CCDC42 CPEB4 LRATD1 MRPL39 SEL1L3 ISG15 BMP4 EEF1A2 RRM2B ECHDC3 METTL15 KIF20B VANGL2 NUTM2F TSPAN11 LRRFIP1 CDK19 CXCL12 FOXP1 MGMT RAB11FIP2 JADE1 PRKAR1B TAGAP ATP1B1 HOXC10 INTS1 TNIK MYO3B VOPP1 TTYH2 IRF2BP2 ARHGAP12 CAB39 IL17RA LAPTM4A OSBPL6 ZNF429 NTN4 SIX2 BSN SLC25A25 KLHDC4 OR10H1 HAAO RNF217 HS3ST3B1 TSPAN2 MYO1B XRCC5 AKAP1 DGKE SSH1 UNC5CL KLF12 DSG2 ZNF503 BATF3 NOTUM CPLX1 ZEB1 AP1AR ADRA2C CELA3A SMTNL2 CTDP1 CXXC5 RPL26L1 BRD4 ADA2 AGO2 SERPINH1 NKD2 NENF WDR38 ARRDC3 VPS8 TMX1 ATXN2L NKX1-2 MYADM ADAM17 PEX26 FUT4 KCNJ4 FANCL NUAK2 POLG FAM234B PAWR RC3H1 SYK GOLGA7B PDGFA TMEM144 IKZF1 SLC12A2 SPTBN5 CSNK1D GNPDA1 CAMK1G LMNB2 UBE2I BOD1L1 HS3ST3A1 CDH13 EGFLAM CYB561 WDR70 PCCA SPAG16 RNF126 HOXA11 MNX1 HRCT1 TNFRSF10B ARHGEF4 TGFB2 SH3RF1 GRM4 PSD3 CDC20 EBLN1 TRIM39 QKI ASPH MED27 MICA SETBP1 PRSS3 TOMM7 PTGR2 CYSTM1 ZNF584 DENND5B REL NT5M GABRP COL5A1 TOPAZ1 AGO1 ISY1 PLGLB2 VIPR2 VRK1 PCDH10 CYRIA ZSWIM4 BIN1 DUSP2 KPNA7 CD47 MUC6 ICOSLG GOLGA4 DPH6 UQCRFS1 CPN2 RTRAF LASP1 BPGM KCNIP1 AMER2 SLC1A4 NDFIP1 SYT15 ID3 AKR1B1 GNA12 LINGO1 PPP1R14C OR1F1 ELF4 LARP6 TXLNB TSC22D1 RB1 CAND2 RNF135 PRKAB2 SPP2 SHLD1 CTCF SERPINB1 PRPF19 SIT1 H6PD NCAPD2 FOXD1 INF2 CLEC2D FOXP4 COL6A3 NEBL NKX2-3 IER3 CDC25B MYEOV OTX2 ALDH1A3 PFN2 CCDC167 SV2B CDH2 SMURF2 KDM8 KIF21B GNB1 PMP22 PTTG1 MAFG CYTH1 ELFN2 CLXN LCMT1 CTTNBP2NL GPR132 UBAC2 ANK3 ZNHIT6 PTPDC1 SUDS3 YWHAQ B3GNT7 TFAP2C TNFRSF14 SKIL NRROS SPRY1 FAM135A CYTH4 SLAMF9 SPAG9 GDF7 WAC ZBED5 OAT PTPRH LY86 GIMAP2 PACRG TNRC18 NQO2 CD69 TARBP1 HINT3 HMCN1 NRP1 SDF2L1 TCEA2 SPON2 ZEB2 DHRS9 CYP11A1 IL12B PROK2 CD44 COL18A1 TIFA TINAGL1 MYL12B SRSF4 NCAM1 B4GALT5 NECTIN3 SH3TC2 FOXA1 RREB1 TRIM8 WSCD1 SLC46A3 GLTP AHI1 CSMD1 NRIP1 CHP1 CIPC TRIO RAI1 CSF2 PLAU RHOH SH3BP2 MFAP5 FBXO11
Column: 42003_2026_10306_MOESM4_ESM.xlsx-Supplementary_Data_1-Unnamed_16

Genes (492): PTGIS FMNL3 S1PR4 VPS9D1 BRD9 GDI2 SLCO2B1 MAP7 SEMA4A OAF CLUH SMUG1 NCOA7 MAML3 LMTK1 ANKS1A CNOT6L GRPEL1 HOXC6 CEACAM7 NCOA3 PLBD1 ZNF287 MYOM2 GARRE1 CHMP6 NECTIN1 GPR132 ID3 HMG20B TERT STAM FBH1 STRN3 FNBP1 GTSF1 RPH3AL PTPA ELFN2 XXYLT1 F3 TASOR2 TARBP2 ZNF652 ITGA5 UVRAG UBE2B TBC1D9 ZNF300 ZNF77 GABRP ABCA4 STRA6 HERPUD2 PLPP7 KDM1A ACTG1 CBR3 NCBP1 ZNF385A LETM2 TRIP13 ZBTB42 SCUBE3 KAT7 LRRC28 PML RAPGEF3 ATP6V1A COX14 PREP EEPD1 MED4 P2RX7 ENTPD4 VANGL2 EGFLAM IL2RB TFB1M B4GALT5 ARHGAP29 PEAR1 KCNJ10 CD48 CHAMP1 ACSF3 OSMR ZNF510 CDKL3 ID2 SNRPC IPO9 PRCC TIAM2 ST8SIA6 MUC4 TMOD1 ZNF76 JAG2 MLEC PCED1B DHX35 WFIKKN2 GAS6 BCAN MKLN1 HECTD2 EDN1 RORA TFAP2A TAF11 ZNF302 ARRDC3 HDAC11 PREX1 CUL9 IL15RA HNF1A EIF4EBP1 LIFR CD79A COL1A2 NTMT1 FAIM2 MAP6 TNKS2 HDGF XPA NDFIP1 NDST1 ZNF57 RAPGEF1 IGF2R PTPRN2 CBL CLDN14 PEA15 E2F2 SH3PXD2B TBL1XR1 DOP1B SPOP MSRB3 RHOBTB2 EYA2 PXDN RAP1GAP2 TNK2 GCM2 KDM2B HIVEP1 PRRX2 PEX6 DMXL1 RPS3 CDX1 XTBD1 HOXC4 CHSY1 TCOF1 TPPP CDR2 TSPAN18 CRABP2 KBTBD11 CLN8 CLIC4 ADIRF HEY2 FGF1 DDX54 CREB1 ANXA6 BET1 ZNF554 RITA1 RAP1GAP VIM BCAR3 TULP1 ARRB1 LCP2 B3GNT8 GATA6 SRF HMGB1 SKP1 CALML3 VDR ELOA CSRP1 CNR2 SYNPO CUBN TPO ZNF555 GGA1 PTCRA SPPL3 RASA3 VPS53 HOXC5 TEAD1 SLA PURG HNRNPUL1 SPAG9 PAPOLA KCNIP1 NKX2-5 ZNF782 DUSP1 TGFB1 TFDP1 NEURL1B SORBS3 SYK SCOC CDC42EP1 AGBL1 TRERF1 CCDC33 MEF2D PRKDC ZNF318 PRAG1 TLE6 DTX1 KLF14 SYNM MEF2A ZNF436 HOXC12 NXPH3 NFIL3 ZNF181 AUH RAC2 IMPG1 ZDHHC11 BTAF1 BCLAF1 DGAT2 SLC44A3 RPL26L1 ZEB2 ZNF705B GNPDA1 LRRC75A TAC4 EGR3 LHX5 ATF7 UNC119B ANKRD11 IRX4 DCAF8 TEAD3 CYP11A1 PDE7B ARHGAP26 RHBG LOXL2 TTC12 CBX5 LOXL1 DHCR24 TBX20 MEDAG NKD2 AAK1 KLHL25 ABL1 PRDM11 HSPH1 HINT3 MSX2 MCM4 TGFA PCBD2 SNRNP27 TRPV2 DTWD2 TLE2 MMRN2 IL2RA BDKRB1 HNRNPR AHRR FOXB1 TLE5 SULF2 THY1 SPRY4 BRF2 MFHAS1 CCDC180 MYT1L CALCOCO1 IQGAP2 LRATD1 SEC24B KIF5C PCDH1 USP24 BOD1 ASH2L RNF26 AHI1 BMPR1A BMAL1 SYT13 SRSF10 NCAM1 AKAP13 TNFRSF10B DDX59 ZNF276 MORC3 FGFR1 ZMYND8 LY9 ST3GAL1 PNRC2 TMPRSS6 NUP214 INF2 HDAC7 GNA15 ZNF556 BLOC1S4 SCAPER KIAA0232 MPST CD82 CREBRF NUP188 CAMKK2 DMRTC2 CELA3A CSF2RB FANCE CBFA2T3 WBP11 POPDC3 GNA11 CD74 TG RCBTB2 ZNF624 SNAI2 SNCG SELENON ASB6 CACTIN PHACTR1 TIGIT AXL JAKMIP1 CCNYL1 PTPN7 TRIM29 PDGFRB EDNRB GUCY2C NET1 IRX6 CDC42 SLC25A37 SRSF5 ECE1 MXD1 CACNA1S CXCL13 NCF4 ERGIC1 SETD4 C2orf42 IGF1R ARHGEF12 TMEM266 ARHGEF1 ZNF599 ALOX5AP CNPY3 ASB8 DYNC2I1 DNTTIP2 NDRG1 PHLDA3 TMEM50A KIF21B QTMAN LARP4 CPEB4 POLR3E NSD3 NSG2 TCEA3 RPTOR F2RL1 GNG7 ZBED3 ASPRV1 RNF14 RBM22 PRL LMOD1 LRRK1 AQP2 TCF7 ARHGEF2 PMF1 CDT1 PPP1R16B RB1 AKT1 LSM1 POU2F3 ZNFX1 IGSF8 LIMA1 USP2 CERS5 PHB1 ASCL5 TMEM14B WRN HDGFL1 GLMP MFSD12 TSHZ3 NME2 FAM117A PPP2CA NRIP1 METTL21A GALNS CEACAM21 SV2B TLCD3A NFIC ATP2B1 RERG HOXC8 PEBP4 HSPG2 EGF TADA2B PPP1R2 CSF1R PARVA HOXC10 TTC22 IER5L JADE2 NGFR FOXI1 VIPR2 ASB13 ARHGEF10 SLAMF9 STC2 SIM2 FANCA CYTH4 LPCAT1 NAV1 BAIAP2 ELF3 HOXC9 SMARCD1 BCDIN3D LGR6 CNIH3 MME ZBTB20 NR3C1 PRDM1 TOB1 NCOR1 UBB PCSK6 ISLR TTC23 UTP18 POC1B-GALNT4 ZNF778 KLF7 ABCD3 SERPINH1 SEPTIN7
Column: 42003_2026_10306_MOESM4_ESM.xlsx-Supplementary_Data_5-Unnamed_3

Paper: PMC13620132 (part 2 of 2)
